Source: Rummagene, which extracts columns of genes from supplementary tables. Genes are given as human symbols even where the study used another organism, and not in the table's order.

Genes (6): AACS FKBP9 G6PC3 LOXL1 STEAP1 STEAP2
Column: fgene-12-634116.nxml--Name
Caption: mRNAs related to OS were selected, including AACS, STEAP1, STEAP2, G6PC3, FKBP9, and LOXL1 (**Table 2**)  Six prognostic mRNAs associated with OS in the training setAACSSTEAP1STEAP2G6PC3FKBP9LOXL1

Paper: PMC8006298
